Paper: PMC5929421 (part 5 of 5)
Source: Rummagene, which extracts columns of genes from supplementary tables. Genes are given as human symbols even where the study used another organism, and not in the table's order.

Column: oncotarget-09-19730-s002.xlsx-BJ_hTERT_SV40_RasG12V-gene
Caption: 909, 1,090, 1,247, and 794 hypoxia-induced differentially expressed genes (hDEGs), respectively (Table 1 and **Supplementary Table 1**)
Genes (745): ABCA1, ABCF2, ABHD4, ABTB3, ACKR4, ACO1, ACTG2, ADAM12, ADAM33, ADAM8, ADAMTS14, ADAMTSL1, ADAR, ADGRA2, ADGRA3, ADGRB2, ADGRG1, ADGRL4, ADRA1D, AEBP1, AFF3, AHNAK2, AHRR, AKAP12, AKTIP, ALDH1A3, ALDH2, ALOX5AP, ALX1, AMH, AMPD3, AMPH, ANOS1, ANXA3, AOX1, APBA1, APCDD1, APOBEC3G, APOL1, APOL2, APOL3, APOL6, APPL2, AR, ARFGEF3, ARHGAP28, ARHGAP33, ARHGDIB, ARHGEF4, ARHGEF6, ARID5A, ARMCX1, ARPC5L, ASAP3, ASS1, ATP10A, ATP10D, ATP6AP1, ATP9A, AUTS2, B2M, B3GALNT1, B3GNT5, B4GALT5, B4GALT6, BATF2, BBC3, BCAR3, BCL2A1, BICC1, BICD2, BMAL2, BMP4, BRICD5, BST2, BTN3A1, BTN3A2, BTN3A3, C11orf87, C14orf39, C1R, C1S, C2CD2, C3, C3AR1, C5AR1, CA11, CA12, CAB39, CACNG4, CADM1, CADPS2, CAMK2N1, CAPN2, CARMIL1, CASP3, CASP7, CCDC68, CCDC69, CCDC77, CCDC80, CCDC81, CCL20, CCL5, CCND1, CCNJL, CD24, CD40, CD55, CD70, CDCP1, CDK15, CDK18, CDKN2C, CDYL2, CEMIP, CENPN, CERK, CFB, CFH, CHML, CHN1, CHST2, CHSY3, CIDEA, CILK1, CITED2, CLDN1, CLMB, CLU, CMIP, CMPK2, CMTR1, CNKSR3, CNP, COL11A1, COL12A1, COL13A1, COL1A1, COL1A2, COL3A1, COL4A1, COL4A2, COL4A5, COL5A1, COL5A2, COL5A3, COL8A1, CORO2B, COTL1, CPA4, CPT1B, CPVL, CPXM2, CRIP1, CSE1L, CSF2, CSF3, CSTA, CTHRC1, CTSD, CTSS, CXCL1, CXCL10, CXCL11, CXCL12, CXCL16, CXCL5, CXCL8, CYP27B1, DAPK1, DBF4B, DCN, DDIT4L, DDX60, DDX60L, DGAT2, DGKG, DGLUCY, DHCR24, DHCR7, DHX58, DIDO1, DISP2, DKK1, DNAJA4, DNAJB4, DNAJC22, DNAJC6, DNASE2, DNER, DNTTIP1, DOCK4, DPT, DTX3L, DUS3L, DUSP1, DUSP5, DUSP6, EBF1, EDIL3, EFNB1, EFNB2, EIF2AK2, ELMOD1, EMB, ENPP4, EPB41L4B, EPHB1, EPHB4, EPHX1, EPHX4, EPN2, EPSTI1, ERG28, ERRFI1, ESM1, ETS1, ETV4, ETV7, EVI2A, F2R, FAM107B, FAM167A, FAS, FAT3, FDXR, FERMT1, FEZ1, FGF5, FHIT, FITM2, FLRT2, FLT1, FLT3LG, FOSL1, FOXF1, FRMD3, FRMD5, FRMPD4, FST, FUCA1, FZD6, FZD8, G0S2, G6PD, GALNT14, GALNT6, GAS6, GASK1B, GBP3, GBP4, GDNF, GFPT2, GFRA1, GIMAP2, GLA, GMPR, GPAM, GPAT3, GPNMB, GPR63, GRAMD1B, GRIN2A, GRN, GRPR, GSE1, GSTK1, GSTM5, H1-2, H2AC19, H2AC6, HCLS1, HELZ2, HERC5, HERC6, HES7, HLA-A, HLA-B, HLA-C, HLA-DMA, HLA-E, HLA-F, HMGA1, HMGA2, HMGCR, HMGN3, HOMER2, HOXB3, HOXB4, HPSE, HRAS, HSD11B1, HSPB8, ICAM1, IDO1, IFFO2, IFI16, IFI30, IFI35, IFI44, IFI44L, IFI6, IFIH1, IFIT1, IFIT2, IFIT3, IFIT5, IFITM1, IFITM2, IFITM3, IFNB1, IGF2, IL11, IL12RB1, IL1A, IL1B, IL1RAPL1, IL22RA1, IL24, IL31RA, IL4R, INHBA, INKA2, INSIG1, IP6K3, IRAK3, IRF1, IRF7, IRF9, ISG15, ISG20, ITGA1, ITGA2, ITGA6, ITPKB, ITPRIP, JUP, KCNG1, KCNJ15, KCNMA1, KCNN2, KCNU1, KCTD12, KIAA1217, KIF21B, KISS1, KIT, KLF10, KRT15, KRT18, L1CAM, L1TD1, LACTB, LAMA5, LAMB3, LAMP3, LAP3, LARGE1, LBH, LCE1F, LCP1, LETM2, LGALS3BP, LGALS9, LGMN, LGR5, LMCD1, LNPEP, LOXL1, LOXL4, LPAR3, LRIG3, LRRC8A, LRRC8C, LRRIQ1, LRRTM2, LTBP1, LUM, LY6E, LYPD1, LZTS1, MAFF, MALL, MAMDC4, MAN2B2, MAP1B, MAP2, MAP3K1, MATN2, MBNL2, MDK, MEAK7, MEDAG, MEST, METTL17, MFGE8, MGAM, MGAT5, MICB, MIMS2, MKX, MME, MMP1, MMP3, MOV10, MR1, MSANTD3-TMEFF1, MT-ATP6, MT-ATP8, MT-CO1, MT-CO2, MT-ND1, MT-ND4, MT-ND4L, MT-ND5, MTSS1, MX1, MX2, MXRA5, MYD88, MYEF2, MYO5B, NAGLU, NAPA, NAV3, NCBP3, NCOA7, NDRG1, NEO1, NEURL1B, NEXN, NFATC2, NFATC4, NFKBIA, NFKBIZ, NFXL1, NIBAN1, NLRC5, NLRP3, NMI, NMNAT2, NMU, NOL4L, NPC2, NPIPA7, NPPB, NPTX1, NREP, NRXN3, NT5C2, NTM, NTNG1, NTSR1, NUP62CL, OAS1, OAS2, OAS3, OASL, OLAH, OLFML3, OSBPL7, OSR2, P2RX6, P3H1, PAPPA2, PARP10, PARP12, PARP14, PARP9, PCDH18, PCMTD2, PCYOX1L, PCYT2, PDE1C, PDGFRB, PDLIM5, PEG10, PERP, PFDN4, PGRMC2, PHF11, PHKA1, PIEZO2, PIK3R3, PILRB, PITPNC1, PKD1L1, PKP1, PLAAT4, PLAU, PLAUR, PLCB2, PLEKHA4, PLEKHA7, PLPPR4, PLSCR1, PLSCR4, PLTP, PLXNA1, PLXNA2, PLXNC1, PML, PMP22, PNMA2, PNPT1, PODXL, POLD1, POLD2, POU2F2, PPARG, PPIC, PPM1K, PPP1R3B, PPP4R4, PREX1, PRKD2, PROCR, PROSER2, PRR16, PRSS23, PRSS3, PRUNE2, PRXL2A, PSMA7, PSMB9, PSME1, PSME2, PTGS2, PTN, PTPN1, PTPN11, PTPRF, PXN, RAB22A, RAB39B, RAB3B, RAD51B, RAET1G, RASGRF2, RASGRP3, RBL2, RELN, RERE, REX1BD, RFTN1, RHOB, RIGI, RIPOR2, RNASEL, RNF152, RNF213, ROBO4, ROR1, ROR2, RPL13, RPS21, RPS27L, RSAD2, RSPO4, RTP4, SACS, SAMD9, SAMD9L, SAMHD1, SCAMP4, SCARB1, SCARB2, SCG2, SCN2A, SDC4, SECTM1, SEMA5A, SEMA7A, SERPINB2, SERPINB7, SERPINB8, SERPING1, SERPINH1, SH3GL2, SHFL, SHOX, SIK3, SIM1, SLC12A5, SLC12A9, SLC15A3, SLC16A13, SLC22A3, SLC25A16, SLC2A12, SLC38A1, SLC38A10, SLC44A2, SLC68A1, SLC6A15, SLC7A14, SLC9A9, SLCO4A1, SLFN11, SLFN13, SLFN5, SLIT3, SMAGP, SMPD1, SNURF, SNX30, SORCS2, SOX9, SP100, SP110, SPARC, SPOCD1, SPOCK1, SPRY1, SPRY4, SPTLC3, SRF, SRPX, SRPX2, SRSF6, SRXN1, SSR4, SSTR1, ST3GAL1, ST6GALNAC3, STARD4, STAT1, STAT2, STC1, STING1, STK26, STMN3, STOM, STYK1, SULF2, SYNDIG1, SYT1, SYT14, SYT7, SYT9, TAP1, TAP2, TAPBPL, TBC1D5, TCIM, TCN2, TDRD7, TDRP, TENM2, TENT5A, TFAP2C, TFPI2, TGFBI, THBS2, THEMIS2, THSD4, TIE1, TIMP3, TIMP4, TLDC2, TLN2, TLR1, TLR3, TM4SF1, TMEM102, TMEM140, TMEM156, TMEM158, TMEM187, TMEM200A, TMEM229B, TMEM45A, TMEM62, TMTC1, TNFAIP2, TNFAIP6, TNFRSF10D, TNFRSF11A, TNFRSF14, TNFRSF21, TNFRSF6B, TNFRSF9, TNFSF10, TNFSF13B, TNFSF8, TNFSF9, TNS1, TNS3, TOMM34, TOX2, TP53INP1, TP53RK, TPBG, TPD52L2, TPMT, TRANK1, TREM1, TRHDE, TRIB1, TRIM14, TRIM21, TRIM22, TRIM38, TRIM5, TRIM56, TRIM69, TRIP6, TRNP1, TRPA1, TRPM8, TSPAN14, TTC9, TUBGCP6, TWIST1, TYMP, UBA7, UBE2C, UBE2L6, UIMC1, UNC119B, USP12, USP18, VAT1L, VDR, WNK4, XAF1, XPO1, YTHDF1, ZC3HAV1, ZFYVE1, ZFYVE26, ZMIZ1, ZMYND15, ZNF134, ZNF135, ZNF185, ZNF219, ZNF334, ZNF419, ZNF587B, ZNF608, ZNF763, ZNF814, ZSCAN18
